Paper: PMC7915864
Gene lists read by software from the paper's tables and supplementary files (Rummagene). Names were converted to human gene symbols, whatever the organism studied; row order is not kept.

Column: nanomaterials-11-00413.nxml--Notation
Caption: to increased relative density, with the highest being 82.26% for the C6 (refer to **Table 1**)  Composition of the samples, relative density, and their respective notationsC1C2C3C4C5C6
Genes (5): C2, C3, C4A, C5, C6
